Paper: PMC11369295
Source: Rummagene, which extracts columns of genes from supplementary tables. Genes are given as human symbols even where the study used another organism, and not in the table's order.

Column: 41431_2022_Article_1161.nxml-Table_5-Gene_expression_analysis; 41431_2022_Article_1161.nxml-Table_5-Mendelian_Randomization_analysis
Genes (6): LINC02798, ERAP1, DBNDD1, ANKDD1A, PTPRU, MCCC1

Column: 41431_2022_1161_MOESM2_ESM.xlsx-Sheet1-Gene_information
Genes (375): COL11A1, RAB3C, LINC02798, SCN7A, TMEM139, ITIH5, AFG1L, RAB29, KIF3C, PLAAT4, TNFRSF11A, FGF1, CCN5, AP2M1, YWHAB, HMOX1, ALPK3, TGM1, GPX1, DTYMK, IFITM10, COQ8A, EEIG2, SDSL, ANKRD30B, POPDC3, SLC22A12, ATOX1, CAPZB, TRIM55, CLU, ZBTB7C, IL18, CTSB, C6, FER1L6, GBA1, GM2A, ANKDD1A, MAN2B1, ALDH1A3, MVP, ORMDL3, NDRG4, BMP3, GCNT1, TNFAIP3, ADAM12, CYP19A1, EMILIN2, MKI67, HPD, SLC27A2, SNCG, MFSD12, H4C8, FAM171A1, COPE, GSDMB, VOPP1, DCHS2, FTL, BCAT1, SARDH, CDK14, ADSS1, GAPDH, AP2S1, GPAT3, STOX1, ANKRD53, GLIS1, RPN2, FAT2, ADAMTS3, AP1B1, RASL10B, CPA4, NTSR2, TPST2, CES1, SC5D, XXYLT1, CEP55, ERBB3, THAP8, AKIRIN2, P4HA3, MMP24, RABGGTA, TMEM52, PRL, TNFRSF11B, RGS17, HJURP, CD84, CNTNAP4, SIRAL1, OSMR, SFRP2, GALM, KIAA0930, FCGRT, CDK5, ID2, CLPTM1L, SFRP4, CST3, CADM3, H2AZ1, MOXD1, NSF, LRMDA, ZNF541, AKR1C1, PDLIM2, PSAP, CIDEA, CFAP74, COL9A1, CRYBB1, CD248, SULT1A1, SLC7A4, MIEN1, CCL21, CYP11A1, YKT6, CFL1, PALLD, C10orf90, AKR1C3, RAP2A, GRIN2B, SDHAF2, BBLN, NUP188, NECAP2, GMFB, CDKN2A, PEG10, CCN2, RORB, AADACL3, HOMER3, ZFAT, ASAH1, TENM4, TSHZ2, GPLD1, GPD1L, FGD6, TNC, ZDHHC24, TMED3, SLC1A4, SLC2A5, HPS1, TXNDC17, SLC25A20, TLE6, LAIR1, DNASE2, CALD1, DBNDD1, LBP, MYOF, NQO1, COMMD7, GJC3, EHD4, F2R, ARSB, SH2D4A, PTPRU, ALK, C3AR1, SPARC, CPAMD8, ADH1B, SLC4A3, PKM, S100A4, ALCAM, FAM151A, RTN1, ACP5, SEMA3C, LIMK1, FAM240C, PDE1A, NWD2, NAALAD2, H1-2, MYL12A, PLIN3, RASSF6, HES2, ABCC3, NCAPH, CCL19, TOP2A, GASK1B, TLL1, BRCA2, HAVCR2, MOCS1, ANGPT2, GALE, JAKMIP3, H2BC4, RRM2B, TMEM132C, LAMB3, AQP11, MFAP5, TUBB2A, BEND6, MAP4K4, PLAC9, CYB561A3, PRKG2, RNF182, S100A11, TRPM3, AKR1C2, SHTN1, MECR, MELK, CORO1C, TPD52, LGALS8, TRAPPC1, FCGBP, WWC1, TMEM208, UCHL1, STK17A, ABCC1, ARPC2, RAB5IF, IL4I1, PI4K2A, HMBS, SMIM43, EIPR1, SYNGR2, HTR7, CFAP221, ANG, FEZ1, TFPT, CCPG1, CYB561, TNFRSF10D, LEP, ANXA5, IRF8, GLIPR2, SLC38A10, CLIP3, NEK6, PLIN5, TMSB10, ST3GAL4, PRIMA1, ACVR1C, PHETA1, KIF9, UBE2QL1, SCAMP5, ERAP1, P2RX6, PPP2R5C, TPM3, SPX, DAW1, FNDC10, SPAG17, SLC2A4, TMEM160, CTHRC1, TSPAN33, EIF4EBP1, ZNHIT1, DLEC1, PCBP3, ZDHHC20, ARMS2, RAB7B, WASHC3, FTH1, TINF2, ENO1, SLC36A2, GALNT10, P2RX7, FAR2, EMC10, EBI3, KCNQ3, BST1, SERINC2, SLC35G1, AOC2, CDKL1, SNCAIP, GINS3, TUBB2B, CECR2, AMPD3, FAP, SNAP25, ARHGAP28, DAPK2, CMTM3, AKR1B1, ASPM, FKBP1A, ZIK1, ABHD4, GUK1, CDC20, ACTN1, AZGP1, GNG2, PFN1, PLEKHO2, GRN, KIF3B, ANKRD1, PLBD2, CSTA, E2F1, GNS, KIFC1, CCDC71L, MSC, HADH, HSD11B1, MSANTD3, UNC13C, NRAS, SLC19A3, RABAC1, QSOX1, SCEL, IKBKE, PDK2, SHANK1, NRP2, LSM4, GLUL, SCN8A, C2, SLC41A2, STMP1, HTRA1, NPC2, GALNT1, INMT, GCNT2, NALCN, ALDH6A1, STMN2, GPR39, STX6, GLB1, ARSJ, CFAP107, GRB2, TGM5, TMC5, GINS4, GLMP

Column: 41431_2022_1161_MOESM2_ESM.xlsx-Sheet1-Unnamed_2
Genes (374): ARPC2, P2RX6, SDHAF2, GJC3, EIF4EBP1, STX6, CDKN2A, RORB, ANG, CYB561A3, CCL19, SLC25A20, HSD11B1, GUK1, DTYMK, C6, CLIP3, FAM171A1, GCNT2, GALE, TENM4, HAVCR2, COPE, GALM, GALNT1, TGM1, CLPTM1L, SLC7A4, LIMK1, C3AR1, CEP55, FCGBP, GPX1, GPLD1, ANGPT2, BST1, AMPD3, MKI67, GLMP, MELK, MOXD1, FGF1, EIPR1, NTSR2, RNF182, SH2D4A, CECR2, CRYBB1, IL4I1, GASK1B, GLUL, ABHD4, CALD1, TPM3, GLIS1, STMP1, TMEM52, SARDH, CCL21, CDK5, JAKMIP3, PLIN5, PHETA1, GBA1, TUBB2A, SCN7A, PSAP, DBNDD1, FAP, ANKRD30B, PPP2R5C, DAW1, ZFAT, ST3GAL4, SLC1A4, ACTN1, PRL, QSOX1, SDSL, CYB561, LAMB3, EMC10, SFRP4, NSF, UCHL1, TLL1, PLEKHO2, LEP, RAB5IF, H4C8, RABAC1, BMP3, SLC36A2, SNAP25, GRN, CPA4, GRB2, CADM3, FEZ1, SCEL, BCAT1, HMOX1, NKAIN3, ERAP1, CDK14, SNCAIP, PFN1, STK17A, SCAMP5, FNDC10, KCNQ3, ASAH1, SFRP2, ACVR1C, HJURP, RAB29, AKR1B1, PDE1A, TMEM139, FTH1, CFAP221, ERBB3, PDK2, CLU, TSPAN33, CFAP74, NRAS, PLAC9, THAP8, PRIMA1, GPAT3, TOP2A, TMSB10, SMIM43, ORMDL3, TMEM208, AKR1C1, NRP2, FAT2, CDC20, BRCA2, SLC2A5, TLE6, ZNF541, HPD, ANXA5, GLB1, IFITM10, HADH, ABCC1, EBI3, SCN8A, ABCC3, CMTM3, BBLN, SPAG17, GINS4, S100A4, SPX, P2RX7, ASPM, FCGRT, H1-2, C2, RAB3C, SEMA3C, E2F1, AZGP1, SIRAL1, WASHC3, FKBP1A, ACP5, AKR1C3, MVP, HOMER3, MIEN1, SHANK1, IL18, MYOF, ZIK1, GM2A, EMILIN2, VOPP1, STMN2, KIFC1, GMFB, NECAP2, ID2, PEG10, MYL12A, XXYLT1, PCBP3, SULT1A1, POPDC3, TPST2, SLC22A12, TRAPPC1, HMBS, GAPDH, GLIPR2, SC5D, CCDC71L, PTPRU, FAM151A, CTHRC1, TRIM55, CPAMD8, PALLD, CCN2, NWD2, CSTA, BEND6, LRMDA, SLC41A2, TNFRSF11A, EEIG2, RTN1, RAB7B, TPD52, NEK6, FER1L6, ADSS1, AOC2, COL9A1, ANKRD53, GALNT10, TNFAIP3, CYP11A1, RGS17, MFAP5, ARHGAP28, RPN2, COMMD7, DLEC1, H2AZ1, GNS, CFL1, ARSB, FAR2, MAP4K4, WWC1, RAP2A, STOX1, TSHZ2, CCPG1, HTR7, ANKDD1A, SLC27A2, PRKG2, CD84, UNC13C, CORO1C, CNTNAP4, COL11A1, DNASE2, RASSF6, INMT, RRM2B, CST3, HTRA1, SYNGR2, PLAAT4, SHTN1, TNFRSF10D, ALDH6A1, FGD6, TMC5, SLC4A3, GCNT1, TXNDC17, MFSD12, AFG1L, ARMS2, SLC35G1, SLC2A4, HPS1, LSM4, ZDHHC24, TNC, TINF2, TMED3, MSC, YKT6, PDLIM2, ENO1, CCN5, IRF8, IKBKE, ADAMTS3, ARSJ, KIF3B, CES1, RASL10B, UBE2QL1, SLC38A10, DCHS2, TFPT, EHD4, PKM, NDRG4, NQO1, KIF9, AP2S1, NCAPH, OSMR, MMP24, CDKL1, CIDEA, SERINC2, TRPM3, MAN2B1, ALK, NAALAD2, TMEM132C, SPARC, CTSB, CD248, ZDHHC20, ALPK3, AP1B1, ATOX1, YWHAB, ALCAM, KIF3C, TGM5, GPD1L, KIAA0930, HES2, FTL, ADAM12, PLBD2, CAPZB, AP2M1, GSDMB, CYP19A1, LAIR1, RABGGTA, TUBB2B, LGALS8, PI4K2A, GRIN2B, NUP188, ITIH5, SNCG, S100A11, CFAP107, AADACL3, ZNHIT1, TMEM160, F2R, P4HA3, ALDH1A3, AQP11, PLIN3, MECR, SLC19A3, ADH1B, MOCS1, DAPK2, AKR1C2, C10orf90, GINS3, LBP, GNG2, ANKRD1, CASP12, AKIRIN2, MSANTD3, NPC2, TNFRSF11B, COQ8A, ZBTB7C, NALCN, GPR39

Column: 41431_2022_1161_MOESM3_ESM.xlsx-Sheet1-Gene_information
Genes (195): MCUB, MSANTD3, PTGFRN, ASPG, DKK3, TTC39A, MTARC1, STOX1, ST14, TTC38, TCF23, VOPP1, GSTO1, DAPK2, C3AR1, TIPE3, UQCRH, PPP1R16A, ASPNAT, ALDH1L1, TNC, TRIM55, MCTP1, CXCL16, PHLDA2, COQ9, CDKN1C, KIAA0930, NT5E, ALK, AKT2, BNIP3L, COQ8A, ACAT1, ST3GAL6, TIAM1, C14orf180, TPM3, MEDAG, OLFM1, MCCC1, L2HGDH, LPL, IER5L, CCL13, GCDH, ACADM, UQCRC2, RIDA, ACTG1, HADH, TM7SF2, SLC7A10, HS3ST2, PVALEF, PLCXD3, MESP1, SLC4A4, ETFA, FOSL1, NIPSNAP3B, REEP2, SLC25A1, LILRB4, NAALAD2, FRMD1, SLC9B2, CD44, ALCAM, IL10, CDCP1, BACE2, PRG4, IZUMO4, COX7C, PTTG1, SGMS2, STBD1, ARSJ, ACSS3, CCL18, FASN, CILP, GDF5, SERPINB8, LDHD, ELOVL7, CPNE4, ADGRL3, OSMR, NDUFB5, DCXR, MVP, B3GNT7, APOB, ALDH1A3, RHOT1, CALHM2, CYB5A, TFPI, SDS, FAAH, GPT2, ALPK3, FBXO27, S100A4, AUH, MSR1, SLC2A4, GLUL, THYN1, PDIA5, BCKDHB, SPTB, LHFPL2, FPR3, ACKR1, ACVR1C, SCARA3, GYS1, POLN, ITGA5, GJC3, TMEM119, PDK2, SELP, TTYH3, ORMDL3, AZGP1, PLEKHA4, KGD4, CKB, TAFA3, ELOVL3, SLC25A23, MTHFD2, TWIST1, HMOX1, COL14A1, BCAT1, GAS7, HPGDS, SUCLG1, STRADB, MGP, ARHGEF16, PMM1, ACSS2, NIBAN2, SERPINE1, BNIP3, CMKLR1, EMILIN2, PRSS23, CDKN2C, PDIA4, FABP3, TTC36, COL8A2, DEFB132, S1PR3, TNFRSF11A, ASRGL1, ALDH6A1, TMED3, PRRX2, FAM89A, MARCO, MTARC2, CD163, PTTG1IP, PHLDA1, PYGM, IFI16, TBX4, TMEM120A, NPM3, NGFR, FAT3, GPT, ECHDC3, TNFRSF12A, BEND6, PCSK1, LACTB2, PROS1, GPR137B, PCYT2, ESR2, FLNC, NCS1, ADM5, PPP1R14A, BDKRB2, ACP5

Column: 41431_2022_1161_MOESM3_ESM.xlsx-Sheet1-Unnamed_2
Genes (194): FOSL1, ARHGEF16, FAM89A, GJC3, HADH, POLN, HPGDS, MCCC1, SERPINE1, ACAT1, THYN1, BNIP3, BDKRB2, PLEKHA4, PLCXD3, COL14A1, TIAM1, ACP5, PPP1R14A, ACSS2, SLC25A1, SERPINB8, S1PR3, CCL13, AUH, SPTB, UQCRC2, ELOVL3, ADM5, NIPSNAP3B, FAAH, KGD4, MTHFD2, NPM3, NIBAN2, IZUMO4, FABP3, CDKN1C, NT5E, ACSS3, APOB, STBD1, ST3GAL6, ECHDC3, UQCRH, FLNC, AKT2, GAS7, GDF5, DAPK2, FBXO27, ST14, CDCP1, GPR137B, RHOT1, TAFA3, PTTG1IP, PTGFRN, ACVR1C, SGMS2, TMEM120A, ASRGL1, LHFPL2, TRIM55, COQ9, PTTG1, PPP1R16A, ETFA, BCAT1, MSANTD3, TIPE3, REEP2, OLFM1, PHLDA1, SUCLG1, NGFR, LDHD, CXCL16, TFPI, TBX4, FAT3, FPR3, TTC39A, EMILIN2, TPM3, TMED3, COQ8A, MESP1, CD163, SLC25A23, TNFRSF11A, C14orf180, PDIA5, TTC38, ALPK3, FRMD1, ACKR1, COL8A2, ALK, AZGP1, ESR2, TTYH3, CD44, PYGM, BEND6, NAALAD2, PRRX2, SLC2A4, STOX1, PDK2, PCSK1, MARCO, DKK3, NDUFB5, SDS, CKB, ARSJ, TTC36, MTARC1, S100A4, MVP, TWIST1, C3AR1, MTARC2, ALDH1A3, CILP, BCKDHB, PRSS23, CCL18, TM7SF2, PRG4, GCDH, GSTO1, ALDH6A1, OSMR, PHLDA2, ALDH1L1, MSR1, ELOVL7, CDKN2C, PVALEF, STRADB, ADGRL3, HS3ST2, BACE2, HMOX1, ORMDL3, GPT2, PMM1, IL10, ASPG, TNC, PROS1, BNIP3L, PDIA4, MEDAG, MGP, TCF23, DCXR, LACTB2, SLC9B2, VOPP1, TMEM119, SELP, GPT, DEFB132, MCTP1, L2HGDH, TNFRSF12A, CYB5A, ACADM, GLUL, FASN, GYS1, SLC7A10, NCS1, IER5L, PCYT2, RIDA, B3GNT7, SLC4A4, IFI16, CMKLR1, ITGA5, LILRB4, CALHM2, ASPNAT, SCARA3, KIAA0930, ACTG1, CPNE4, MCUB, ALCAM, LPL
